Paper: PMC6559986
Source: Rummagene, which extracts columns of genes from supplementary tables. Genes are given as human symbols even where the study used another organism, and not in the table's order.

Column: 41467_2019_10493_MOESM4_ESM.xlsx-Figure_1-Enrichmentscore
Caption: RNA-Sequencing Data available: GSE**1**  Source Data
Genes (50): LRRC8A GLI1 ERAP1 C1S PSMB10 LCN2 PARP10 GPC2 IRGM NLRC5 TFCP2L1 SERPING1 APCDD1 ASPG PRELP MC2R ZNF354A UGT1A1 IFI44 TAPBP PLEC C1R CXCL9 SLFN11 UGT1A3 TLR2 ENDOU PLA2G3 TMEM35A C3 UGT1A6 UGT1A8 SAMHD1 PSMB8 GAL3ST4 KCTD1 ST6GALNAC5 ZNF226 PHYHD1 LRG1 IFNAR2 PPARA SLC1A5 AMIGO2 IL17RD GBP2 TRPM3 FBLN5 LRP1 CFB

Column: 41467_2019_10493_MOESM4_ESM.xlsx-Figure_1-P-Value
Caption: RNA-Sequencing Data available: GSE**1**  Source Data
Genes (50): KLHDC8A TM4SF1 SGK1 PALD1 RNF125 NID1 OCIAD2 COBLL1 FLNC TGM1 S100A10 CLCF1 ASNS EMP1 DDX3Y TTR CERS6 IGFBP3 ACKR3 PRSS23 SERPINE1 FOSL1 ANXA3 VGF AKAP12 EIF2S3 S100A11 SYT4 CDT1 JCAD SPP1 KDM5D ATF3 S1PR3 MOBP IL6 S100A4 GDF15 LGALS1 BGN COL6A1 TAGLN THBS1 PTGS2 CCN2 LGALS3 ANXA2 TNC FN1 THBD

Column: 41467_2019_10493_MOESM4_ESM.xlsx-Figure_1-FDR-Adjusted_P-value
Caption: RNA-Sequencing Data available: GSE**1**  Source Data
Genes (47): TUBA1C HMGCS1 H1-4 EGR1 STMN1 RPL30 H1-3 TUBA1B RPL39 MAP1B RPL18 NRG1 UCHL1 RPS11 MAP2 NNAT CCND2 RPL35 RPL3 H1-2 CCNI NREP RPL6 EEF1A1 ARHGAP21 NUCLEOLIN ACTG1 TMSB10 RPL4 RPS24 TUBA1A EEF2 RPLP2 EIF4G2 RPS16 GNAS VCAN RPS6 RPS27 SFRP1 RPS15 FOSB FXYD6 BASP1 RACK1 VIM ACTB

Column: 41467_2019_10493_MOESM4_ESM.xlsx-Figure_1-Unnamed_5
Caption: RNA-Sequencing Data available: GSE**1**  Source Data
Genes (50): ITM2C TPP1 RANBP3L HEPN1 AHCYL1 SLC1A3 PMP22 EDNRB SERPINE2 TSPAN7 SLC4A4 CLU CST3 MT3 HTRA1 PLPP3 GLUL CPE GPM6B ETNPPL SAT1 SCG3 ATP1A2 ATP1B2 NDRG2 GPM6A CSRP1 F3 NTRK2 SPARCL1 ALDH2 MBP OMG ALDOC KCNJ10 LDHB AQP4 GPRC5B FAM171B S100B GLUD1 S100A13 FTH1 SLC1A2 ADD3 FAM107A GJB6 GJA1 IGFBP7 SRI
